Source: Rummagene, which extracts columns of genes from supplementary tables. Genes are given as human symbols even where the study used another organism, and not in the table's order.

Genes (19): CBL, CD19, CD3D, CD3E, CD48, CD79B, HSPA8, IFNAR2, IGF2R, LCK, NCK2, NFATC3, NFKBIB, PSMC3, PTPRC, TNFRSF13C, UBR1, UBXN1, ZAP70
Column: 12967_2020_Article_2522.nxml--immuneGene
Caption: Initially, we obtained a total of **1**  Top 10 positive/negative immune-related lncRNAs1CD19CD79BTNFRSF13CCD3DLCKPTPRCZAP70CD3ECD48UBXN1NFKBIBNFATC3NCK2IGF2RUBR1CBLPSMC3IFNAR2HSPA8

Genes (1004): ACKR1, ACKR3, ACVR1B, ACVR1C, ACVR2A, ACVR2B, ACVRL1, ADA2, ADCYAP1R1, ADIPOQ, ADIPOR1, ADIPOR2, ADM, ADM2, ADRB1, ADRB2, ADRM1, AGRP, AGT, AGTR1, AGTR2, AIMP1, AKT1, AKT2, AKT3, AMBN, AMELX, AMH, AMHR2, ANGPT1, ANGPT4, ANGPTL1, ANGPTL2, ANGPTL3, ANGPTL4, ANGPTL5, ANGPTL6, ANGPTL7, AP3B1, APLN, APLNR, AR, ARAF, AREG, ARTN, AVP, AVPR1A, AVPR1B, AVPR2, AZGP1, AZU1, B2M, BCL10, BDNF, BID, BLNK, BMP1, BMP10, BMP15, BMP2, BMP3, BMP4, BMP5, BMP6, BMP7, BMP8A, BMP8B, BMPR1A, BMPR1B, BMPR2, BRAF, BRD8, BTC, BTK, C3, C3AR1, C5, C5AR1, C5AR2, CALCA, CALCB, CALCR, CALCRL, CALR, CAMP, CANX, CARD11, CASP3, CAT, CBL, CBLB, CBLC, CCK, CCL1, CCL11, CCL13, CCL14, CCL15, CCL16, CCL17, CCL18, CCL19, CCL2, CCL20, CCL21, CCL22, CCL23, CCL24, CCL25, CCL26, CCL27, CCL28, CCL3, CCL3L3, CCL4, CCL4L1, CCL5, CCL7, CCL8, CCN1, CCN2, CCR1, CCR10, CCR3, CCR4, CCR5, CCR6, CCR7, CCR8, CCR9, CCRL2, CD19, CD1A, CD1B, CD1C, CD1D, CD1E, CD209, CD22, CD244, CD247, CD28, CD320, CD3D, CD3E, CD3G, CD4, CD40, CD40LG, CD48, CD70, CD72, CD74, CD79A, CD79B, CD81, CD8A, CD8B, CDC42, CDK4, CDNF, CER1, CGA, CGB2, CHGA, CHGB, CHP2, CHUK, CIITA, CKLF, CLCF1, CLEC11A, CLEC4M, CMA1, CMKLR1, CMTM1, CMTM2, CMTM3, CMTM4, CMTM5, CMTM6, CMTM7, CMTM8, CNTF, CNTFR, CORT, CR2, CREB1, CRH, CRHR1, CRHR2, CRIM1, CRIPTO, CRIPTO3, CRLF1, CRLF2, CRLF3, CSF1, CSF1R, CSF2, CSF2RA, CSF2RB, CSF3, CSF3R, CSH1, CSHL1, CSPG5, CTF1, CTLA4, CTSB, CTSE, CTSG, CTSL, CTSS, CX3CL1, CX3CR1, CXCL1, CXCL10, CXCL11, CXCL12, CXCL13, CXCL14, CXCL16, CXCL17, CXCL2, CXCL3, CXCL5, CXCL6, CXCL8, CXCL9, CXCR2, CXCR3, CXCR4, CXCR5, CXCR6, CYSLTR1, CYSLTR2, DEFA1, DEFA3, DEFA5, DEFB1, DEFB104A, DKK1, EBI3, ECPAS, EDN1, EDN2, EDN3, EDNRA, EDNRB, EGF, EGFR, ENG, EPGN, EPO, EPOR, ERAP1, ERAP2, EREG, ESM1, ESR1, ESR2, ESRRA, ESRRB, ESRRG, FAM3B, FAM3C, FAM3D, FAS, FASLG, FCER1G, FCGR2B, FCGR3A, FCGR3B, FCGRT, FGF1, FGF10, FGF11, FGF12, FGF13, FGF14, FGF16, FGF17, FGF18, FGF19, FGF2, FGF20, FGF21, FGF22, FGF23, FGF3, FGF4, FGF5, FGF6, FGF7, FGF8, FGF9, FGFR1, FGFR2, FGFR3, FGFR4, FGFRL1, FIGNL2, FLT1, FLT3, FLT3LG, FLT4, FOS, FPR1, FPR2, FSHB, FSHR, FYN, GAL, GALP, GALR2, GALR3, GAST, GCG, GCGR, GDF1, GDF10, GDF11, GDF15, GDF2, GDF3, GDF5, GDF6, GDF7, GDF9, GDNF, GH1, GH2, GHR, GHRH, GHRHR, GHRL, GHSR, GIP, GIPR, GKN1, GLP1R, GLP2R, GMFB, GMFG, GNRH1, GNRH2, GNRHR, GPER1, GPHA2, GPHB5, GPI, GPR17, GPR32, GPR33, GRAP2, GRB2, GREM1, GREM2, GRN, GRP, GSK3B, GUCA2A, GZMB, HAMP, HBEGF, HCST, HDGF, HDGFL3, HFE, HGF, HLA-A, HLA-B, HLA-C, HLA-DMA, HLA-DMB, HLA-DOA, HLA-DOB, HLA-DPA1, HLA-DPB1, HLA-DQA1, HLA-DQA2, HLA-DQB1, HLA-DRA, HLA-DRB1, HLA-DRB3, HLA-DRB4, HLA-DRB5, HLA-E, HLA-F, HLA-G, HNF4A, HNF4G, HRAS, HSP90AA1, HSP90AB1, HSPA1B, HSPA1L, HSPA2, HSPA4, HSPA5, HSPA6, HSPA8, HTN3, HTR3A, HTR3B, HTR3C, HTR3D, HTR3E, IAPP, ICAM1, ICAM2, ICOS, IFI30, IFITM1, IFNA10, IFNA13, IFNA14, IFNA16, IFNA17, IFNA2, IFNA21, IFNA4, IFNA5, IFNA6, IFNA7, IFNA8, IFNAR1, IFNAR2, IFNB1, IFNE, IFNG, IFNGR1, IFNGR2, IFNK, IFNL1, IFNL2, IFNL3, IFNLR1, IFNW1, IGF1, IGF1R, IGF2, IGF2R, IKBKB, IKBKG, IL10, IL10RA, IL10RB, IL11, IL11RA, IL12A, IL12B, IL12RB1, IL12RB2, IL13, IL13RA1, IL13RA2, IL15, IL15RA, IL16, IL17A, IL17B, IL17C, IL17D, IL17F, IL17RA, IL17RB, IL17RC, IL17RD, IL17RE, IL18, IL18R1, IL18RAP, IL19, IL1A, IL1B, IL1R1, IL1R2, IL1RAP, IL1RN, IL2, IL20, IL20RA, IL20RB, IL21, IL21R, IL22, IL22RA1, IL22RA2, IL23A, IL23R, IL24, IL25, IL26, IL27, IL27RA, IL2RA, IL2RB, IL2RG, IL3, IL31, IL31RA, IL32, IL33, IL33R, IL34, IL36A, IL36B, IL36G, IL36R, IL36RN, IL37, IL38, IL3RA, IL4, IL4R, IL5, IL5RA, IL6, IL6R, IL6ST, IL7, IL7R, IL9, IL9R, INHA, INHBA, INHBB, INHBC, INHBE, INPP5D, INS, INSL3, INSL4, INSL5, INSL6, INSR, ITGAL, ITGB2, ITK, JAG1, JAG2, JUN, KDR, KIR2DL1, KIR2DL2, KIR2DL3, KIR2DL4, KIR2DL5A, KIR2DS1, KIR2DS3, KIR2DS4, KIR2DS5, KIR3DL1, KIR3DL2, KIR3DL3, KITLG, KL, KLRC1, KLRC2, KLRC3, KLRC4, KLRD1, KLRK1, KRAS, LACRT, LAT, LCK, LCP2, LECT2, LEFTY1, LEFTY2, LEP, LEPR, LGMN, LGR4, LGR5, LGR6, LHB, LHCGR, LIF, LIFR, LILRB3, LRSAM1, LTA, LTB, LTB4R, LTB4R2, LTBP1, LTBP2, LTBP3, LTBP4, LTBR, LYN, MALT1, MANF, MAP2K1, MAP2K2, MAP3K14, MAP3K8, MAPK1, MAPK3, MC1R, MC2R, MC3R, MC4R, MCHR1, MCHR2, MDK, MET, MIA, MICA, MICB, MIF, MLN, MLNR, MPL, MR1, MSTN, MTNR1A, MTNR1B, MYDGF, NAMPT, NCK1, NCK2, NCR1, NCR2, NCR3, NDP, NENF, NFAT5, NFATC1, NFATC2, NFATC3, NFATC4, NFKB1, NFKBIA, NFKBIB, NFKBIE, NFYA, NFYB, NFYC, NGF, NGFR, NMB, NMBR, NODAL, NPFF, NPPA, NPPB, NPPC, NPR1, NPR3, NPY, NR0B1, NR0B2, NR1D1, NR1D2, NR1H2, NR1H3, NR1H4, NR1I2, NR1I3, NR2C1, NR2C2, NR2E1, NR2E3, NR2F1, NR2F2, NR2F6, NR3C1, NR3C2, NR4A1, NR4A2, NR4A3, NR5A1, NR5A2, NR6A1, NRAS, NRG1, NRG2, NRG3, NRG4, NRP1, NRP2, NRTN, NTF3, NTF4, NTS, NUDT6, OGFR, OGN, OPRD1, OPRK1, OPRL1, OPRM1, OSGIN1, OSM, OSMR, OSTN, OXT, OXTR, PAK1, PAK2, PAK3, PAK4, PAK5, PAK6, PDCD1, PDGFA, PDGFB, PDGFC, PDGFD, PDGFRA, PDGFRB, PDGFRL, PDIA2, PDIA3, PDK1, PDYN, PENK, PF4, PF4V1, PGF, PGR, PGRMC2, PIK3CA, PIK3CB, PIK3CD, PIK3CG, PIK3R1, PIK3R2, PIK3R3, PIK3R5, PLAU, PLAUR, PLCG1, PLCG2, PLXNA1, PLXNA2, PLXNA3, PLXNA4, PLXNB1, PLXNB2, PLXNB3, PLXNC1, PLXND1, PMCH, PNOC, POMC, PPARA, PPARD, PPARG, PPBP, PPP3CA, PPP3CB, PPP3CC, PPP3R1, PPP3R2, PPY, PRF1, PRKCA, PRKCB, PRKCG, PRKCQ, PRL, PRLH, PRLHR, PRLR, PROCR, PROK1, PROK2, PSMB8, PSMC1, PSMC2, PSMC3, PSMC4, PSMC5, PSMC6, PSMD1, PSMD10, PSMD11, PSMD13, PSMD14, PSMD2, PSMD3, PSMD4, PSMD5, PSMD6, PSMD7, PSMD8, PSME1, PSME2, PSME3, PSPN, PTAFR, PTGDR, PTGDR2, PTGDS, PTGER1, PTGER2, PTGER3, PTGER4, PTGFR, PTH, PTH1R, PTH2, PTH2R, PTHLH, PTK2B, PTN, PTPN11, PTPN6, PTPRC, PYY, QRFP, RABEP1, RABEP2, RAC1, RAC2, RAC3, RAET1E, RAET1G, RAET1L, RAF1, RARA, RARB, RARG, RASGRP1, RASGRP3, REG1A, RELA, RELB, RETN, RETNLB, RFX5, RFXANK, RFXAP, RHOA, RLN1, RLN2, RLN3, RNASE2, ROBO1, ROBO2, ROBO3, RORA, RORB, RORC, RXFP1, RXFP2, RXFP3, RXRA, RXRB, RXRG, S100A6, S1PR1, S1PR2, SAA1, SBDS, SCG2, SCGB3A1, SCT, SCTR, SDC1, SDC2, SDC3, SDC4, SECTM1, SEMA3A, SEMA3B, SEMA3C, SEMA3D, SEMA3E, SEMA3F, SEMA3G, SEMA4A, SEMA4B, SEMA4C, SEMA4D, SEMA4F, SEMA4G, SEMA5A, SEMA5B, SEMA6A, SEMA6B, SEMA6C, SEMA6D, SEMA7A, SH2D1A, SH2D1B, SH3BP2, SHC1, SHC2, SHC3, SHC4, SLC10A2, SLIT1, SLIT2, SLURP1, SORT1, SOS1, SOS2, SPP1, SST, SSTR1, SSTR2, SSTR5, STC1, STC2, SYK, TAC1, TACR1, TAP1, TAP2, TAPBP, TAPBPL, TEC, TEK, TG, TGFA, TGFB1, TGFB2, TGFB3, TGFBR1, TGFBR2, TGFBR3, THBS1, THPO, THRA, THRB, TIE1, TNC, TNF, TNFRSF10A, TNFRSF10B, TNFRSF10C, TNFRSF10D, TNFRSF11A, TNFRSF11B, TNFRSF12A, TNFRSF13B, TNFRSF13C, TNFRSF14, TNFRSF17, TNFRSF18, TNFRSF19, TNFRSF1A, TNFRSF1B, TNFRSF21, TNFRSF25, TNFRSF4, TNFRSF6B, TNFRSF8, TNFRSF9, TNFSF10, TNFSF11, TNFSF12, TNFSF13, TNFSF13B, TNFSF14, TNFSF15, TNFSF18, TNFSF4, TNFSF8, TNFSF9, TOR2A, TRH, TRHR, TRPC4AP, TSHB, TSHR, TSLP, TUBB3, TXLNA, TYMP, TYROBP, UBR1, UBXN1, UCN, UCN2, UCN3, ULBP1, ULBP2, ULBP3, UTS2, UTS2B, VAV1, VAV2, VAV3, VDR, VEGFA, VEGFB, VEGFC, VEGFD, VGF, VIP, VIPR1, VIPR2, XCL1, XCL2, XCR1, ZAP70
Column: 12967_2020_2522_MOESM1_ESM.xlsx-GOappend1-Symbol
Caption: Initially, we obtained a total of **1**  Additional file 1: Table S1. The immune-related gene list downloaded from the ImmPort database

Paper: PMC7681988
